Source: Rummagene, which extracts columns of genes from supplementary tables. Genes are given as human symbols even where the study used another organism, and not in the table's order.

Genes (41): ARAP2, ARL4C, ATG7, ATOX1, ATP2B1, B3GNT5, BCL11A, BIN1, BMP2K, C3orf62, CAPN3, CBFA2T3, CCNY, CCR2, CCRL2, CD28, CD47, CD5, CD86, CDC7, CDCA8, CDK5R1, CFL1, CHST11, CLEC2B, CLMN, CMTM6, CNN2, COL1A1, COPS7B, CSRNP1, CWF19L1, CXCR3, CYBB, DAGLA, DBNL, DCLRE1B, GUCD1, SLF2, TIGAR, TMEM268
Column: 1755-8794-5-25-S4.pdf-0-ARID3B
Caption: identifying genes they are predicted to regulate. Predicted targets for miR-133a, miR-133b, miR-331-3p, and miR-20**4**  Additional file 4Table S4. A list of predicted target genes for miR-133a/miR-133b, miR-204, and miR-331-3p that were also upregulated in our prior microarray study  Click here for file

Genes (46): ADGRE3, ADGRG5, ATOSB, DENND11, ELMO1, ENC1, EPHB2, FAM107B, FSCN1, FUCA1, FURIN, FZD5, GALNT4, GCH1, GCLC, GGA2, GNB4, GREM1, HCAR2, HCAR3, HIC2, HNRNPA2B1, ICOS, IDH1, IER5, IL10RA, IL23A, IL7R, ING3, IQGAP2, ITPKB, JARID2, JDP2, KCNJ10, KDM2A, KLF16, KLRK1, LAMB3, LASP1, LEP, LHFPL2, MIGA1, RUBCN, SMCO4, TAMALIN, TENT5C
Column: 1755-8794-5-25-S4.pdf-1-EHD1

Genes (53): IPCEF1, MICAL3, MME, MOXD1, MRPS34, MS4A6A, MYO9B, NEK6, NIPA2, NRBF2, NRIP3, OSCAR, P2RX1, P2RX7, P2RY8, PABPC1, PABPN1, PARP10, PDE4B, PFAS, PLEK, PLK3, POU2F2, PPP6R3, PRDM1, PRDM2, PREX1, PRF1, PSD3, PTDSS1, PTPN2, PWWP2B, RAB11FIP1, RAB11FIP4, RAPGEF6, RARA, RASSF2, RASSF5, RCE1, RNF44, SAMD9, SELL, SEPHS2, SFXN2, SFXN5, SGK1, SGPL1, SLA2, SLC4A8, SLC7A8, SMARCD1, SMG5, SRSF2
Column: 1755-8794-5-25-S4.pdf-2-MGC4268

Paper: PMC3507654
